Source: Rummagene, which extracts columns of genes from supplementary tables. Genes are given as human symbols even where the study used another organism, and not in the table's order.

Genes (2200): A4GALT, ABHD17A, ABI2, ABRAXAS2, ABTB2, ACAD10, ACAD8, ACAD9, ACCS, ACE, ACER1, ACKR2, ACO1, ACOX2, ACP2, ACSL6, ACSM6, ACTA2, ACTL7B, ACTN2, ACTN3, ACTR1A, ACY3, ADAD2, ADAM10, ADAM11, ADAM17, ADAM20, ADAMTS10, ADAMTS17, ADAMTS4, ADAMTSL5, ADCK1, ADCY1, ADCY6, ADCY9, ADGRB3, ADGRE1, ADGRE3, ADGRE5, ADIRF, ADISSP, ADK, ADM5, ADORA2B, AEBP1, AFAP1L1, AFF2, AGA, AGAP9, AGGF1, AGMAT, AGRN, AHCY, AHCYL1, AHCYL2, AHDC1, AHI1, AHSA1, AIFM2, AIG1, AIM2, AIRE, AJUBA, AKAP8L, AKR7A3, AKT1S1, ALDH1A2, ALDH1L2, ALKBH8, ALPK2, ALPK3, ALS2CL, AMD1, AMH, AMPD3, AMPH, ANG, ANGPTL4, ANKDD1A, ANKRD13B, ANKRD18A, ANKRD33B, ANKRD40CL, ANKRD44, ANKRD55, ANKRD61, ANKRD9, ANKUB1, ANLN, ANPEP, ANXA4, ANXA5, AOC3, AP1M1, AP1S3, AP3D1, AP5B1, AP5Z1, APBB3, APC2, APCDD1, APH1B, APLF, APOBEC3B, APOC1, APOC2, APOE, APOF, APOLD1, APPL1, AQP11, AQP9, ARAP1, ARFGAP2, ARHGAP24, ARHGAP29, ARHGAP30, ARHGEF17, ARHGEF25, ARHGEF3, ARHGEF39, ARK2C, ARL10, ARL14EP, ARL15, ARL9, ARMC9, ARMCX1, ARPC1B, ARRDC2, ART3, AS3MT, ASB14, ASB16, ASCL5, ASIC3, ASIP, ASPDH, ASPNAT, ASS1, ATAD2B, ATF1, ATF2, ATF6, ATG2A, ATG4D, ATP13A2, ATP1A2, ATP1A4, ATP2A3, ATP2B4, ATP5PB, ATP6V0E1, ATP6V1D, ATP8B4, ATRAID, AUNIP, AVPI1, AZIN2, B4GALNT2, B4GALNT3, B4GAT1, BAIAP2L1, BANK1, BANP, BAZ2B, BBS1, BCAM, BCAN, BCAR3, BCAT2, BCL11A, BCL2L10, BCL2L13, BCL2L2, BCL9, BEGAIN, BEND3, BEX1, BEX3, BIRC5, BIRC7, BLNK, BLOC1S3, BLTP3A, BMX, BOK, BOLA3, BPGM, BRD7, BSN, BTBD17, BTG1, BTN1A1, BTN3A1, BTN3A2, BUB1B, C11orf21, C11orf96, C12orf43, C12orf75, C12orf76, C14orf119, C17orf107, C17orf58, C18orf32, C1QTNF7, C1orf116, C1orf53, C20orf203, C20orf204, C2orf69, C2orf92, C3, C6orf132, C6orf89, C7orf25, C8orf58, C9orf153, C9orf78, CA14, CA2, CA3, CABP4, CACNA1H, CACNA1I, CACNA2D2, CACNA2D3, CACNB3, CALHM6, CALM1, CALML6, CALN1, CALU, CAMK2N1, CAMLG, CAMP, CAMSAP3, CAND2, CAPN1, CAPN10, CAPN11, CARMIL1, CASKIN1, CASKIN2, CASQ1, CASTOR1, CASZ1, CATIP, CATSPER2, CATSPER3, CATSPERT, CAV2, CBLL1, CBX2, CBX7, CC2D1B, CC2D2A, CCDC106, CCDC107, CCDC122, CCDC136, CCDC137, CCDC150, CCDC163, CCDC167, CCDC180, CCDC188, CCDC194, CCDC59, CCDC7, CCDC71, CCDC81, CCDC87, CCDC9B, CCL25, CCNB3, CCNI2, CCNQ, CCR4, CCR8, CCT8, CCZ1, CD19, CD248, CD27, CD274, CD276, CD300E, CD320, CD36, CD37, CD4, CD52, CD55, CD8B, CDA, CDC25A, CDC25C, CDC42, CDC42BPB, CDC42EP1, CDC42SE1, CDCA4, CDCA5, CDH13, CDHR2, CDHR4, CDK9, CDT1, CECR2, CEL, CEMP1, CENPA, CENPK, CENPL, CENPM, CEP19, CEP250, CEP295NL, CEP55, CEP85L, CEP95, CERS3, CERS4, CERS6, CETP, CFAP206, CFAP54, CFAP57, CFAP73, CFAP97D2, CFAP99, CHAD, CHCHD7, CHCT1, CHD8, CHKB, CHMP4B, CHN1, CHRM4, CHRNA10, CHRNA2, CHRNE, CHST14, CHST2, CHST6, CHURC1, CIART, CIDEC, CILP, CIMAP3, CIMIP2B, CIROZ, CISD1, CISD2, CITED1, CITED2, CITED4, CKAP2, CKAP2L, CKM, CLASP1, CLASRP, CLBA1, CLCN6, CLDN5, CLEC10A, CLEC11A, CLEC17A, CLEC18A, CLEC1B, CLEC20A, CLEC2L, CLEC4F, CLEC4G, CLEC7A, CLEC9A, CLECL1, CLHC1, CLIP2, CLIP3, CLMP, CLNS1A, CLPB, CLSPN, CLTCL1, CLTRN, CMBL, CMTM5, CMTR2, CNIH2, CNKSR1, CNN1, CNOT11, CNOT7, CNPPD1, CNPY2, CNPY3, CNTD1, CNTF, CNTROB, COA1, COCH, COL13A1, COL17A1, COL18A1, COL19A1, COL23A1, COL28A1, COL5A3, COL8A2, COLEC12, COMMD2, COMTD1, COPB1, COPRS, COPS3, COPZ2, CORO1B, CORO6, CPE, CPLX3, CPNE1, CPNE8, CPQ, CPSF4, CPSF6, CPT1C, CPTP, CPXM1, CR1L, CRABP2, CRACR2B, CRB3, CRCP, CREG2, CRHBP, CRIP3, CRIPT, CRKL, CROCC2, CRTC3, CRX, CRYBA4, CRYBB1, CRYM, CRYZ, CSF1, CSF3R, CSGALNACT1, CSPG5, CSRP2, CST6, CSTA, CSTPP1, CTF1, CTNNA3, CTSD, CTSH, CTSV, CTSW, CUX2, CXCL2, CXCR2, CXorf58, CYBA, CYGB, CYP1B1, CYP4F12, CYSLTR2, DACT1, DAG1, DAGLB, DAPK2, DBNDD1, DCAF4L1, DCLRE1A, DCST1, DCST2, DCTN5, DCTN6, DCUN1D1, DCXR, DDIT3, DDIT4, DDN, DDX11, DEMA1, DENND10, DENND2A, DENND6A, DEPP1, DES, DGCR6L, DGKQ, DHH, DHRS13, DHRS4L2, DHRS7, DIP2A, DIP2C, DIRAS1, DIS3L2, DISP2, DKKL1, DLG2, DLGAP5, DMTN, DNA2, DNAH14, DNAH2, DNAH7, DNAJA4, DNAJB13, DNAJC12, DNAJC16, DNAJC4, DNAJC9, DNASE1L2, DNTT, DOC2A, DOCK10, DOCK6, DPF1, DPM3, DPP7, DPP8, DR1, DRC1, DRC2, DROSHA, DSCAML1, DSP, DTX3, DUOXA1, DUSP1, DUSP15, DUSP22, DYNLRB1, DYNLRB2, DYSF, DYTN, E2F1, E2F5, ECD, ECHDC3, ECHS1, ECM1, ECPAS, ECRG4, ECT2L, EDAR, EDARADD, EDN1, EEF1A2, EEF1AKMT1, EEF1AKMT3, EFCAB13, EFCC1, EFEMP2, EFHB, EFNA2, EFNA3, EGF, EGLN3, EGR1, EGR3, EHF, EID2, EID3, EIF2A, EIF2AK1, EIF2S3B, EIF3C, EIF5AL1, ELAVL3, ELF3, ELK3, ELOVL3, ELP2, ELP4, ELP6, EMCN, EME1, EME2, EMID1, EMILIN2, EMP1, EMP2, ENC1, ENO1, ENO2, ENO3, ENOSF1, ENPP7, ENTHD1, ENTPD1, EPB41L1, EPCAM, EPHB2, EPHB4, EPHX1, EPHX4, EPS15, ERAP2, ERC1, ERFE, ERLN, ERMN, ERVFRD-1, ESAM, ESR2, ESRP2, ESS2, ESYT2, ETV7, EVA1A, EVI2A, EVPL, EXD1, EXOC3L4, EXOSC6, F12, F2RL1, F2RL3, F7, FA2H, FADS1, FADS2, FADS6, FAF1, FAIM2, FAM114A1, FAM131B, FAM153A, FAM168B, FAM171B, FAM184B, FAM20A, FAM220A, FAM222B, FAM228A, FAM229A, FAM43A, FAM76B, FAM81A, FAM81B, FANCA, FANCE, FARS2, FASLG, FBLN5, FBXL19, FBXL2, FBXL22, FBXO2, FBXO43, FBXW10B, FCER1A, FCER1G, FCER2, FCRL3, FCRLA, FCRLB, FEM1C, FERMT2, FES, FGFR1, FGFR4, FGFRL1, FGL2, FHL1, FIBCD1, FKBP11, FKBP1B, FKBP8, FLVCR1, FMC1, FMNL3, FMO1, FN3K, FNDC5, FNIP1, FNTB, FOLR3, FOSB, FOSL1, FOSL2, FOXA3, FOXB1, FOXJ1, FOXM1, FOXO1, FOXP4, FPR3, FREM1, FRMD5, FRMD6, FRMD8, FSCN2, FTL, FUT2, FUT6, FXYD1, FXYD2, FXYD5, FXYD7, FZD2, FZD7, G0S2, GABPA, GABPB2, GAD1, GADD45G, GAL, GAL3ST1, GALNT15, GALNT16, GALNT18, GALNT2, GALT, GAPDH, GARNL3, GAS2L1, GATM, GBP4, GBP6, GCAT, GCH1, GCKR, GCOM1, GCSAML, GDF15, GDPD3, GDPD5, GET3, GFI1, GFPT2, GGACT, GGT5, GGTLC2, GHDC, GIGYF2, GINS2, GIPC1, GIPC2, GIPR, GJA4, GLDN, GLI1, GLIPR1L1, GLIPR1L2, GLIS3, GLMP, GLS2, GLTPD2, GLUD1, GMFB, GMPPB, GNA15, GNAQ, GNE, GNG7, GNG8, GOLGA8B, GOLGA8H, GOLT1A, GOSR1, GP9, GPATCH2L, GPC2, GPD2, GPER1, GPHRA, GPN2, GPR152, GPR160, GPR161, GPR19, GPR3, GPR35, GPR52, GPR68, GPRIN3, GPSM2, GPX2, GRAMD1A, GRID2IP, GRIK1, GRK7, GRM2, GSAP, GSTM1, GSTM3, GSTM4, GSTM5, GTF2F1, GTF3C3, GTPBP1, GUSB, GXYLT2, GZMB, GZMH, HACD2, HACD4, HAGH, HAPLN4, HARBI1, HAS3, HAUS7, HAX1, HBA1, HBA2, HBB, HBG2, HBQ1, HCAR3, HCN2, HDAC4, HDDC3, HEBP2, HECW2, HELB, HELZ, HEMGN, HES2, HES4, HES7, HHLA2, HIBCH, HIC1, HIGD1B, HIPK1, HJURP, HKDC1, HLA-DRB5, HMBS, HMGA2, HMGN5, HMHB1, HOMER2, HOMER3, HORMAD1, HOXA10, HOXA4, HOXA9, HOXB3, HP, HPCAL4, HRH1, HSD17B1, HSD17B14, HSD17B6, HSD3B7, HSDL2, HSF2BP, HSH2D, HSPA2, HSPA6, HSPBAP1, HSPD1, HSPG2, HYAL1, ICAM4, ICAM5, IFI44, IFI44L, IFNG, IFNL1, IFT88, IGDCC4, IGF2BP3, IGFBP4, IGFBP7, IGFL2, IGSF3, IKZF4, IL10, IL12RB1, IL17RC, IL1R2, IL1RN, IL22RA2, IL23R, IL24, IL27, IL2RA, IMPDH2, INCA1, INO80E, INSL3, INSR, IQCC, IQCE, IQCN, IQGAP1, IRAK1BP1, IRAK2, IRF2BP1, IRF2BP2, IRF5, IRGM, ISCA2, ISG15, ITGA10, ITGA6, ITGAD, ITGAE, ITGB3BP, ITGB4, ITIH1, ITIH4, ITM2A, ITPKA, JAK3, JAKMIP1, JHY, JMJD7, JMJD8, JMY, JPH3, JPH4, JSRP1, JUND, KANK2, KANK3, KATNAL1, KAZALD1, KAZN, KBTBD12, KCNAB1, KCNC4, KCND3, KCNIP2, KCNJ13, KCNJ2, KCNK12, KCNK5, KCNK7, KCNMB3, KCNMB4, KCNN1, KCNQ4, KCNRG, KCNT1, KCTD16, KDELR2, KDM5B, KIAA1549, KIAA1958, KIF13B, KIF1C, KIF20A, KIF24, KIF7, KIF9, KIFC3, KITLG, KLC2, KLC3, KLF12, KLF2, KLHDC1, KLHDC7B, KLHL20, KLHL26, KLHL31, KLHL32, KLHL33, KLK1, KLKB1, KLRC2, KLRC4, KLRG1, KNL1, KNSTRN, KNTC1, KPNA2, KPNA3, KPNA6, KREMEN1, KRT1, KRT17, KRT72, KRT8, KRTAP12-3, KRTCAP3, KTN1, LAMC3, LAMP3, LAMTOR1, LARP4B, LBHD1, LCA5L, LCN10, LCN12, LCN8, LCTL, LDLR, LDLRAD3, LEF1, LEFTY1, LETM2, LGALS1, LGALS12, LGALS14, LGALS2, LHFPL4, LIF, LIMCH1, LIN28A, LINGO3, LIPC, LITAF, LLGL2, LMAN1, LMLN, LMNA, LOC102724197, LONRF2, LONRF3, LRFN3, LRMDA, LRP5, LRRC17, LRRC20, LRRC24, LRRC26, LRRC27, LRRC3, LRRC34, LRRC36, LRRC39, LRRC73, LRRC74B, LRRC75A, LRRC75B, LRRC8B, LRRN2, LSMEM1, LTK, LXN, LYL1, LYNX1, LYPLA2, LYZ, LZTS1, MACROD1, MADCAM1, MALRD1, MAMDC4, MAML2, MAN1A1, MANBA, MAP1B, MAP1S, MAP3K6, MAP3K9, MAP4K2, MAP4K4, MAPDA, MAPK12, MAPK1IP1L, MAPK8IP1, MAPKBP1, MAPRE1, MARK3, MARVELD1, MASTL, MATCAP1, MATCAP2, MATK, MBLAC1, MBOAT2, MBP, MC1R, MCEMP1, MCF2L, MCM2, MDGA1, MED31, MEIG1, MEIKIN, MEIOC, MELK, MELTF, MEN1, MESP2, METRN, METTL27, METTL2B, MFAP5, MFSD2B, MGAT3, MIB1, MICAL3, MIS12, MKNK1, MKRN1, MLF2, MLXIPL, MMP14, MMP7, MMP8, MNAT1, MND1, MON1A, MON2, MORN3, MORN4, MOV10L1, MPP2, MRC2, MRGPRX2, MRI1, MROH7, MRPL10, MRPL11, MRPL18, MRPL20, MRPL33, MRPL42, MRPL43, MRPL44, MRPS18C, MRPS21, MS4A1, MS4A6A, MSANTD1, MSH6, MSS51, MST1R, MT1A, MT1E, MT1F, MT1G, MT1H, MT1M, MT1X, MT2A, MTA3, MTCL1, MTERF4, MTFMT, MTMR2, MTMR4, MTSS2, MTUS2, MUC12, MUC16, MUC3A, MUC5B, MUS81, MUSK, MVB12A, MXI1, MXRA7, MYBL2, MYBPC3, MYCBPAP, MYCN, MYH10, MYH7B, MYL4, MYL9, MYO15B, MYO16, MYO18A, MYO7A, MYO9B, MYOCOS, MYOZ3, MYZAP, MZB1, MZT2A, N4BP1, N4BP2, N4BP2L1, NAA50, NAAA, NAALADL1, NAB1, NACA, NACC1, NAT1, NAT9, NBEAL2, NBPF12, NBPF19, NBPF26, NBPF9, NCAPH, NCF2, NCKIPSD, NCS1, NDC80, NDRG3, NDST1, NDUFAF3, NDUFB9, NECAB2, NECAP1, NECAP2, NECTIN1, NEDD4L, NEFH, NEK1, NEK5, NEURL1B, NEURL2, NEURL3, NEUROG3, NFAT5, NFE2, NFE2L3, NFKB2, NFS1, NFYA, NGFR, NHLH1, NIBAN3, NICOL1, NIF3L1, NISCH, NKX2-3, NME2, NME4, NME6, NME8, NMI, NMRK1, NMU, NOA1, NOL3, NOL9, NOP10, NOP14, NOS1AP, NOSIP, NOTCH2NLB, NOTCH2NLC, NPC2, NPIPB2, NPLOC4, NPPA, NQO1, NQO2, NR1I2, NR2F6, NRP1, NRXN2, NSA2, NSUN7, NT5C3A, NT5C3B, NTN5, NTPCR, NTRK1, NUCB2, NUDC, NUDCD3, NUDT13, NUDT4B, NUDT7, NUF2, NUSAP1, NUTM2E, NWD1, NXPH4, OASL, OAZ3, OCM, ODF2, OGG1, OIP5, OLFML2A, OMD, OMG, OR10G3, OR10H1, OR1I1, OR3A2, OR51M1, OR52I1, OR7A17, OR7C1, OR7D2, ORC1, ORMDL3, OSBP2, OSBPL11, OSCP1, OXCT2, P4HA2, PAAF1, PABPC4, PABPN1L, PAK2, PALM, PAM, PAPLN, PAQR6, PARD3, PARP15, PARP8, PASK, PAX5, PCDH1, PCDH12, PCDHGA12, PCDHGA6, PCDHGA7, PCDHGB5, PCDHGB7, PCLAF, PCM1, PCP2, PDCD1LG2, PDCD6IP, PDE4C, PDE5A, PDE6H, PDE7B, PDE9A, PDIA5, PDLIM2, PDLIM4, PDS5A, PDXK, PEAK3, PEBP4, PER1, PEX11B, PEX3, PEX5L, PEX6, PGBDF, PGLS, PHB2, PHC2, PHF21A, PHF7, PHYHIP, PI16, PIGS, PIGT, PIK3IP1, PIK3R3, PIMREG, PINK1, PIPOX, PIR, PITHD1, PITPNM3, PIWIL2, PKD1L3, PKD2L2, PKN1, PLA2G1B, PLA2G2C, PLA2G7, PLAAT3, PLAAT4, PLCB4, PLCL1, PLD2, PLD3, PLD6, PLEK2, PLEKHB1, PLEKHD1, PLEKHF1, PLEKHG2, PLEKHG5, PLEKHG6, PLEKHH3, PLK1, PLLP, PLN, PLOD3, PLS1, PLTP, PLVAP, PLXNA3, PLXNB1, PLXNB2, PLXNB3, PMEL, PMF1, PNLDC1, PNMA2, PNMA6A, PNMA6F, PNMA8A, PNMT, PNO1, PNOC, PNP, PNPLA1, PNPLA6, POC1B, PODN, POFUT3, POGZ, POLB, POLG, POLG2, POLI, POLM, POLN, POLR1D, POLR2B, POLR2G, POLR2J2, POLR2J3, POLR3G, POLR3K, POMT1, POTEF, POU2AF1, POU2F1, POU2F2, POU2F3, POU6F1, PPA1, PPARD, PPAT, PPDPF, PPEF2, PPFIA3, PPIA, PPIAL4G, PPIP5K1, PPL, PPM1B, PPM1F, PPM1H, PPP1R15A, PPP1R16B, PPP1R1A, PPP1R35, PPP1R37, PPP1R8, PPP4R2, PPT1, PRADC1, PRC1, PRCD, PRDM1, PRDM11, PRDX2, PRELID1, PRICKLE1, PRKAB2, PRKAR1A, PRKCB, PRKCG, PRKCQ, PRKN, PRMT2, PRMT6, PROC, PROCA1, PROCR, PROK2, PROM1, PRORP, PROSER2, PRR11, PRR29, PRR36, PRR7, PRRG4, PRRT2, PRXL2A, PSD2, PSD4, PSMB4, PSMD1, PSMD4, PSPH, PSTPIP2, PTGIS, PTK6, PTP4A2, PTPN11, PTPRA, PTPRB, PTPRU, PTTG2, PUS7, PWP2, PXT1, PYURF, QRFP, QRICH1, QRICH2, QTRT1, RAB11B, RAB24, RAB25, RAB26, RAB29, RAB30, RAB3IL1, RAB43, RAB5C, RAB6B, RABAC1, RAD51C, RAD54L, RAMP2, RAMP3, RANGRF, RAPGEF3, RAPH1, RAPSN, RASGEF1A, RASGRP2, RASL10A, RASSF1, RASSF4, RASSF8, RBBP8, RBFOX1, RBKS, RBL1, RBM12, RBM17, RBM20, RBM43, RBM44, RBM47, RBMS2, RBP7, RBPMS2, RCBTB1, RCOR2, RCSD1, RDH16, REC114, RECQL, REDIC1, REEP1, RESF1, RETN, REX1BD, RFPL2, RFPL4A, RFTN2, RFX5, RGCC, RGL3, RGMB, RGPD1, RGPD6, RGS1, RGS13, RGS6, RHBDF1, RHOB, RHOH, RHOXF1, RIN1, RIOK3, RIPK1, RIPOR2, RMC1, RNASE2, RNASE3, RNASET2, RND2, RNF11, RNF139, RNF166, RNF19A, RNF208, RNF212, RNF38, RNFT1, ROGDI, ROM1, ROMO1, RORC, RPAP2, RPH3A, RPL13, RPL17, RPL18, RPL21, RPL22L1, RPL24, RPL36AL, RPL5, RPLP0, RPLP1, RPS14, RPS16, RPS20, RPS26, RPS3A, RPS6KA4, RPUSD2, RRAS, RRP7A, RSAD1, RSBN1L, RSL1D1, RSPH14, RSPH6A, RTKN2, RTN4RL2, RUMY1, RUMY2, RUMY4, RUNX1, RUNX3, RWDD2A, RYK, RYR1, S100A10, S100A11, S100A13, S100B, S100P, SAAL1, SACK1D, SALL2, SAP30, SASH1, SAXO5, SBK1, SCAI, SCAND1, SCARB1, SCART1, SCD5, SCGB1C1, SCN4A, SCN8A, SCO2, SCUBE1, SCUBE3, SDR16C5, SDR42E1, SDSL, SELENBP1, SEMA4G, SEPTIN3, SEPTIN5, SEPTIN8, SERINC2, SERINC3, SERPINB2, SERPIND1, SERPINE3, SESTD1, SETD1A, SETD7, SETD9, SETMAR, SETSIP, SEZ6, SEZ6L2, SF1, SFN, SH2B1, SH2B3, SH2D1A, SH2D1B, SH2D6, SH3PXD2A, SH3PXD2B, SH3RF2, SH3RF3, SH3TC1, SH3YL1, SHARPIN, SHB, SHC1, SHD, SHE, SHISA8, SHISA9, SHROOM1, SIAH3, SIDT2, SIGLEC1, SIGLEC14, SIRAL2, SIRPB1, SIRPG, SIRT4, SIX5, SLA2, SLC13A3, SLC14A1, SLC15A2, SLC16A3, SLC16A6, SLC17A9, SLC22A16, SLC22A31, SLC22A4, SLC23A1, SLC24A3, SLC25A10, SLC25A29, SLC25A37, SLC25A42, SLC25A51, SLC26A4, SLC26A8, SLC27A1, SLC27A2, SLC29A4, SLC2A14, SLC2A7, SLC2A9, SLC30A8, SLC35F3, SLC35G2, SLC38A10, SLC38A2, SLC39A5, SLC41A2, SLC44A2, SLC4A1, SLC4A10, SLC50A1, SLC51A, SLC52A1, SLC5A5, SLC6A13, SLC6A4, SLC71A2, SLC7A8, SLCO5A1, SLFNL1, SLIT1, SLIT3, SLPI, SMAP1, SMARCD2, SMARCD3, SMC1B, SMIM10, SMIM17, SMIM19, SMIM24, SMO, SMOC1, SMPD1, SMPDL3B, SMYD3, SMYD4, SMYD5, SNAI1, SNAI3, SNAP29, SNAPIN, SNN, SNX21, SNX22, SNX24, SNX29, SNX30, SNX32, SNX8, SORL1, SOX13, SOX15, SPAG17, SPAG6, SPAG8, SPAST, SPATA12, SPATA21, SPATA3, SPATA31G1, SPATA32, SPATS2, SPC24, SPDEF, SPDYC, SPDYE1, SPDYE6, SPEGNB, SPG21, SPHK1, SPHK2, SPI1, SPIB, SPICE1, SPINK2, SPINK8, SPIRE1, SPIRE2, SPMIP1, SPMIP6, SPMIP8, SPNS2, SPOCK1, SPOCK2, SPP1, SPPL3, SPRED3, SPRN, SPSB2, SPTAN1, SPTB, SPTLC2, SPTSSB, SREBF2, SRGAP1, SRGAP2C, SRP72, SRSF2, SSC4D, SSR1, SSTR3, STAB1, STAC, STAMBPL1, STAP1, STAT5B, STBD1, STK11, STK17A, STK24, STOX1, STPG4, STRADA, STRBP, STUB1, STX12, STX1B, STXBP1, STXBP2, SULF2, SULT1A2, SULT1A4, SULT1C4, SULT2B1, SUSD5, SUV39H2, SV2B, SVOPL, SWAP70, SYBU, SYN1, SYN2, SYNM, SYNPO, SYPL1, SYT12, SYT15, SYT5, TAB2, TACR2, TACSTD2, TAFA1, TAFA2, TAGLN, TANGO2, TAS2R4, TBKBP1, TBX19, TBX6, TCEAL2, TCF25, TCF7, TCF7L1, TCFL5, TCHH, TCN2, TCTN2, TDG, TDRD7, TEAD2, TECTA, TEFM, TEKT2, TEKTIP1, TEP1, TERB1, TERF2, TESK1, TESK2, TEX12, TEX2, TEX22, TEX261, TEX54, TFAP2A, TFEB, TFF3, TFIP11, TFPI, TFR2, TGM2, THADA, THBS4, THEM5, THEMIS2, THOC1, TICRR, TIGD3, TIGIT, TIMCC, TIMM10, TIPE1, TIPE2, TJP3, TK2, TLCD3B, TLE2, TLR10, TM4SF19, TMA16, TMBIM6, TMCC2, TMED1, TMEM115, TMEM120B, TMEM125, TMEM126A, TMEM128, TMEM132E, TMEM145, TMEM151A, TMEM156, TMEM170A, TMEM176A, TMEM176B, TMEM184A, TMEM187, TMEM192, TMEM204, TMEM213, TMEM217, TMEM220, TMEM238, TMEM25, TMEM255A, TMEM35B, TMEM38A, TMEM51, TMEM63C, TMEM69, TMEM79, TMEM81, TMEM9, TMEM98, TMIGD3, TMPPE, TMPRSS3, TMPRSS5, TMPRSS6, TMPRSS9, TMSB15A, TMTC4, TNFRSF10C, TNFRSF13B, TNFRSF13C, TNFRSF17, TNFRSF18, TNFRSF1A, TNFRSF4, TNFRSF6B, TNFSF11, TNRC18, TNS4, TOB1, TOGARAM2, TOMM7, TOP2A, TOR1A, TOR1AIP1, TOX2, TP53I13, TP53INP1, TP53INP2, TPGS1, TPH2, TPM1, TPM4, TPRA1, TPSAB1, TPST1, TPX2, TRAIP, TRDMT1, TREM1, TREM2, TREML4, TRIB1, TRIM13, TRIM66, TRIM72, TRIM9, TRIP11, TRMO, TRMT11, TRNP1, TRPC4AP, TRPV1, TRPV3, TSGA10IP, TSLP, TSPAN10, TSPAN16, TST, TSTD1, TTC16, TTC36, TTC39C, TTC9B, TTF2, TTLL9, TUBA1C, TUBB3, TUBB4B, TUBB6, TUBB8, TUFM, TUSC2, TVP23A, TXLNB, TXNDC11, TXNDC12, TXNDC5, TYMS, TYRO3, TYW2, UBE2D1, UBE2E2, UBQLNL, UBXN10, UBXN6, UCP2, UCP3, UFD1, UFSP2, UGCG, ULK1, ULK4, UMODL1, UNC45B, UNK, UPK3BL1, USE1, USF2, USF3, USP36, USP37, USP44, USP50, USP53, USP6, UXT, VAMP1, VANGL2, VAPA, VCAM1, VDAC2, VDR, VEGFA, VEZF1, VGF, VIL1, VPS18, VPS33B, VPS37D, VSIG10, VSIG8, VSTM4, VWF, WBP1L, WBP2NL, WDR31, WDR53, WDR64, WDR89, WDR93, WFDC1, WFDC3, WIZ, WNT6, WRAP53, WSCD2, WWTR1, XAB2, XCL1, XKRX, XPO1, XRCC2, XRRA1, XYLB, YAP1, YBEY, YEATS4, ZBED2, ZBTB16, ZBTB7C, ZC3H12D, ZCCHC2, ZDHHC1, ZDHHC16, ZDHHC19, ZDHHC21, ZFAND4, ZFP30, ZFP69, ZFP90, ZFP92, ZFYVE1, ZFYVE16, ZFYVE9, ZGLP1, ZMAT1, ZMYND10, ZNF175, ZNF205, ZNF208, ZNF226, ZNF229, ZNF233, ZNF239, ZNF25, ZNF256, ZNF257, ZNF264, ZNF266, ZNF280C, ZNF285, ZNF287, ZNF296, ZNF331, ZNF354C, ZNF362, ZNF367, ZNF385C, ZNF391, ZNF394, ZNF408, ZNF414, ZNF418, ZNF432, ZNF441, ZNF443, ZNF454, ZNF469, ZNF503, ZNF512, ZNF521, ZNF525, ZNF529, ZNF534, ZNF547, ZNF552, ZNF563, ZNF572, ZNF573, ZNF586, ZNF593, ZNF606, ZNF621, ZNF627, ZNF630, ZNF641, ZNF662, ZNF667, ZNF668, ZNF682, ZNF684, ZNF695, ZNF713, ZNF718, ZNF721, ZNF774, ZNF793, ZNF813, ZNF83, ZNF84, ZNF843, ZNF860, ZNF880, ZNF90, ZNF92, ZNF99, ZNG1A, ZNHIT1, ZNRF3, ZP3, ZPBP, ZSWIM7, ZXDC
Column: lqaf130_supplemental_file.xlsx-Table_S1-Unnamed_1

Genes (16): ALS2CL, ASPH, B4GALNT2, CACHD1, CCR1, CFAP298, DNMT1, EXOSC7, HECTD4, IL10RB, LRRC2, LZTFL1, RPH3A, SHFL, SON, ZNF561
Column: lqaf130_supplemental_file.xlsx-Table_S4-Unnamed_1

Genes (42): ARAP1, CA8, CARM1, CDKN2D, CRABP2, DNMT1, DNTTIP2, GIPR, HECTD4, ICAM1, ICAM5, ID1, IFNAR1, IL10RB, ILF3, KEAP1, KLHL18, LDLR, MRPS6, MTX1, NGFR, OLFM2, OLIG1, PDE4A, PPAN, RAB2A, RPH3A, RPS6KL1, S1PR5, SDSL, SMARCA4, SON, TIMM29, TMED5, TYK2, UBQLN4, YIPF2, ZC2HC1C, ZNF121, ZNF440, ZNF559, ZNF562
Column: lqaf130_supplemental_file.xlsx-Table_S5-Supplementary_Table_5_Summary_of_TWAS_results

Paper: PMC12501775
